Paper: PMC10172764 (part 5 of 7)
Gene lists read by software from the paper's tables and supplementary files (Rummagene). Names were converted to human gene symbols, whatever the organism studied; row order is not kept.

Column: LSA-2023-01962_TableS7.xlsx-gnomAD-pLOF_Experimental-Distribution_of_most_severe_consequence; LSA-2023-01962_TableS7.xlsx-OMIM_Morbid_Gene_Overlaps-Experimental_gnomAD_LOF_Overlap
Genes (724): ABCG8 KIAA1614 FOXB2 KLF11 PCDH8 ZBTB7B PCDHA9 ANO7 GDF1 TRPM5 HCN3 EGR4 BCAR1 PRAG1 ARRDC2 CHST13 SIPA1 ATAD3B NCKAP5L SLC10A4 KIRREL2 LAMA5 ANKRD2 GNB1L QSOX1 WDR97 HES6 CFAP410 SSTR1 ADAD2 SLC19A1 TRIO TNFRSF11B PIEZO1 A3GALT2 PCDHGA5 TNFRSF18 DPP7 KCNA1 THAP3 HOXD1 BOK ARHGAP27 PCDHGB7 ASPG TLL2 FREM3 HTR1A EFCC1 ZC3H4 ANO9 HOXD12 CCN2 HYI TRIM35 TMEM250 GRM6 ATP6V0E2 ALDH3A1 AMIGO3 IGFALS MYORG CFAP61 KCNK13 FFAR4 HS3ST3B1 SEMA6C COL13A1 SHC2 LRRN4 STX11 ZNF74 IGFBP1 FBXW9 MYO16 CHID1 DYNLT4 LRRC8E EXOSC4 LPAR5 MATCAP1 PTGER2 NIPAL4 HS6ST2 MVD RHPN1 SSTR4 BEND5 AHRR LCN10 GAREM2 TTLL11 PCDHA10 C11orf96 SELENOO ZNF646 ARHGEF1 DPEP3 COL9A2 COL7A1 SPRED2 ABCG5 CCDC102A EXOSC6 GALNT17 RBCK1 NGFR TOR4A OPLAH HIC2 GSTP1 KBTBD13 INAVA UNC13B EVA1C GJC2 MEGF6 NOXA1 RARRES1 ZC3H12D SLC49A3 NELL2 HIVEP3 PLD4 SLC6A11 FAM20A WFS1 WRAP73 SIGLEC15 UTS2R FGF20 GIGYF1 ZNF414 GAS6 SNTB1 BMP1 UTF1 SACK1G TBC1D10C WNT7A EPDR1 DMWD AKR7A2 CPTP ACTL10 TMPRSS9 ZNF672 FRMD1 PLEC ATOH8 RASSF1 RASAL3 COL18A1 PRSS36 ANKRD65 ADAMTS14 HOXB5 ANKRD16 ZNF469 SPIRE2 PPP1R3G MYL7 EFNA2 PCDHA8 TCF3 FIZ1 GAL3ST2 PODN GIPC3 SCRT2 ITGB4 B4GALNT4 HYAL1 ZNF668 MOCS3 TUBGCP2 GPR135 NMT2 LRRC43 NPFFR1 SEMA4D HHIPL1 ANHX LIN37 C2CD4A RARRES2 NTF4 PRMT6 CITED4 KLHL35 CRHR2 MYO15A MYBPH IGSF9 UMODL1 RREB1 GDF6 SPTBN5 MAP1S HIP1R EML3 PPM1N RPS6KA4 C2CD4B ZNF709 PAQR6 AMPD2 SKOR1 RHOBTB3 P2RY2 AGRN PRR29 CHADL NPBWR1 CYP21A2 DLL3 SMAD6 ASCL4 GPR149 CLDN23 CES4A PTPRS LTBP3 PTPN21 MYF5 PRSS21 GFRA4 FAT2 PLCD3 RBP1 APCDD1L PCDHA11 ZNF775 BCL6B CACNA1I NPW CYP26C1 NPBWR2 ADCK5 CLDN14 HKDC1 FAM178B GFPT2 TRPM4 BHLHA15 GPSM1 ABHD17A PCDHGA1 CSMD2 HSD11B1L PCDHA12 CORO1B RAX2 SPTBN2 SLC9A3 INPP4A LHX9 ALOX15B PITX2 HGS CCDC166 PXDNL RRBP1 SLC34A3 ZNF71 CLSTN3 BOC NTSR1 INSYN2A KANK3 PTCHD3 SCAF1 JPH2 ZNF696 TRPC7 SLC67A1 GPRC5C CALHM6 APBA1 KLHL25 KLHL21 FOXF2 IRX4 HS3ST6 CNTNAP3 HSPA2 PITPNM1 ZNF785 LYNX1 LHB ABCC8 PCDHA2 FRZB RXFP3 GRIN2C SACK1H PEAR1 ARHGAP23 PTPRN FBRSL1 LRRC26 NTN3 STK25 KISS1R ABCA2 NPHS1 GPT MST1R DCHS2 S1PR5 PRPH LMF1 JAM3 PPP1CA SPAG4 GALR1 EPHA10 LRRC14B FBLN7 ARFGAP1 PIDD1 UCKL1 FZD7 SPATC1L ZNF703 ARTN P4HB PCDHGA8 TRAPPC5 AXIN1 SLC16A10 LAYN SFRP4 LRP3 SEMA4C SHB HDAC10 SLC9A1 ASZ1 TTC22 MEGF11 PIGZ DCST1 SLC27A3 HTRA4 SOX15 ADGRD2 EVPLL CDCP1 TEKT4 LAMA1 SIX5 TBX10 CARD9 PPP1R3D SH3TC1 TBCD GPRC5B VIPR2 ADGRA2 KRT86 PLXND1 AJM1 ADAMTS16 OBSCN PITX3 GNA14 KIFC2 PCDHA7 ARMH1 RPL3L TEPSIN ZNF784 MNT DSG4 INSM2 KLHL17 ATOH7 LRP5 SLC25A1 ZNF48 NKD2 MCTP1 OTOP1 BHLHE23 CYP24A1 STAB1 ZGPAT DEGS2 IL4R RGS9BP CNGA4 SPRY4 FGF11 PCDHGA2 MMP17 GPR6 KY RPS6KA2 XAB2 PLPP2 CYP1B1 KBTBD11 CYP2U1 CILP2 NAXD MAST4 B3GALT6 ZNF467 GCK AMN PCDHA5 KLF1 ENKD1 LINGO3 RUNX1T1 SCT TBL3 NEFH OPN4 ZNF837 PLXNB2 CDKN2A NOP53 PCSK9 CYP2A13 MYH7B HPDL MISP KCNV1 ADAMTSL2 MYH6 ZNF319 ADRB3 HSF4 PCDHA6 PCSK1N NKX2-3 TRIM7 DUSP15 ELL UBASH3A VSTM2B TEN1 LRFN2 PLEKHG2 CHST7 C2CD2L KIF26A KCNQ4 FZD1 MATN4 CCR10 NAT16 NEU2 LY6D TBC1D1 ADRA2B GSE1 POU3F1 PCDHB16 PTX3 TMEM94 KCNQ1 HAS1 NLRP6 PANX2 ALDH16A1 KCNC2 ZNF76 SCRN1 UBAP1L WFIKKN1 PRSS50 MZF1 EXOC3L4 SYNM HSD17B14 DCXR SPSB3 PLEKHN1 TSSK6 COL6A2 RNF207 PROC ITGA2B KLHL26 PNPLA7 SUSD5 SPHK1 THBS2 MED16 ASPDH NOA1 TEDC1 PCDHGB1 BIRC7 GRIN3B IDUA COL27A1 PLCB2 ZNF575 OBSL1 LMTK1 EPHA8 CREBZF DUS1L FUT1 TMEM151A ZNF786 UMOD LAD1 SLC16A11 VMO1 OTOF CFAP100 GCGR IRF2BP1 MUS81 KCNG2 PCDHA1 TAS1R3 MLC1 LRFN3 WDR90 CMTM8 OSBPL5 FKRP FBXO2 PLPP6 TRAPPC12 DGKZ HBQ1 ADAMTS10 FBXL8 SGSM2 PCDHA13 SSTR5 KIFC3 DYSF KCNV2 PCDHB5 ROBO3 PCDH20 ATP8B3 GAMT ZNF324 BTBD19 SPMIP6 ZNF628 NFATC1 PKD1 RECQL4 DNAAF3 CBR1 LOXL1 KLHL34 MAP3K21 PFN3 CD1D ANKLE1 EXOC3L1 RNF224 TNXB IMPDH1 PTH2 KCNA5 EHBP1L1 ESPNL CARNS1 MIB1 MRPS26 ARHGEF40 CERCAM LTB4R SUSD2 CHSY3 FBXL18 DBX1 POM121 PCDHB12 BRSK2 NMUR1 ST6GAL2 HLA-G ENOSF1 CAPN10 SLC4A11 TOP3B TUSC1 ADSS1 MESP2 SLC26A8 GABBR1 NKX2-8 CDC42EP2 CTU1 SNED1 SPAG1 ELMO3 FZD5 ITPR3 SLC75A1 PCDHGB6 DMRT3 MMRN2 LTK ERCC2 PTP4A3 IKZF1 LHX3 EPB41L3 CAVIN1 ZNF536 LCN15 APOA5 MINK1 B3GNT9 BTNL9 PDCD7 BEST4 CHST6 MCOLN1 RASL10A MAST1 LOXL3 FZD9 CHDH PACSIN2 DUSP7 PLXNA3 C8orf34 IL17REL KCNC3 PLXNB1 PLPP7 ZNF205 FBXL6 ARHGAP39 NKX2-6 FZD8 DRD4 ZDHHC1 RFLNA TNK2 TRIM62 HS3ST3A1 TUBGCP6 SCRT1 DNAH14 DGKQ C5orf47 PAK4 C9orf50 ALKBH7 KCNJ14 GPR25 MAN1A1 TPM1 DCTN1 NFIX ISYNA1 MCF2L ASB2 B3GNT6 CDC45 MYBPC2 AGAP1 MUC2 NKX6-3 GPR158 ASGR1 CES2 ZNF648 TESK1 MUC6 GAL3ST3 TRABD2A C10orf67 PCDHB13 FUT7 TRIM11 CD34 ARHGAP28 AMH ISL2 ITGA3 HAPLN4 AVPR1A FADS1 ADGRA1 EPPK1 FGFRL1 SYCE1L PCDHGB3 ABHD15 PCDHA4 GDF7 PCDHA3 DRD5 AEBP1 RIMS3 CDC42BPG LAMB1 URB1 UBXN6 GSC2 PTGER1 TELO2 OR10Q1 RCN3 SLC27A1 ADAMTSL5 KCNT1 H6PD RNF32 DOCK6 NCLN ARHGEF26 INSM1 MAPK3 AMER2 FNDC1 PCDHB7

Column: LSA-2023-01962_TableS7.xlsx-gnomAD-pLOF_ZDNABERT_eQTL-gene_ids; LSA-2023-01962_TableS7.xlsx-gnomAD-pLOF_ZDNABERT_eQTL-gene_symbols
Genes (23): KRTAP3-3 DRC8 MMAB RPL3L EPN3 CUL7 ASB16 KLHL35 KRI1 HELZ2 CHADL LAMA5 SLC39A4 ZFYVE19 CPAMD8 PCDHB6 GIGYF1 GEMIN4 IFRD2 CBY2 PPA2 ANKRD24 TPI1

Column: LSA-2023-01962_TableS7.xlsx-gnomAD-pLOF_ZDNABERT_eQTL-gene_name
Genes (19): GIGYF1 SLC39A4 ZFYVE19 UNC13A NPBWR2 CUL7 CHADL CHAF1A GEMIN4 PPA2 CAMKV TPI1 KRT13 GNAI2 IFRD2 KRI1 MMAB CD300LG LAMA5

Column: LSA-2023-01962_TableS7.xlsx-gnomAD-pLOF_ZDNABERT_sQTL-ref
Genes (6): UGT8 GGCT TBXT ASAH1 CTSG GC

Column: LSA-2023-01962_TableS7.xlsx-gnomAD-pLOF_ZDNABERT_sQTL-gene_ids; LSA-2023-01962_TableS7.xlsx-gnomAD-pLOF_ZDNABERT_sQTL-gene_symbols
Genes (16): PNPLA2 KRTAP3-3 TPI1 ZFYVE19 CPAMD8 LMTK1 DRC8 SLC39A4 HELZ2 CACNA1H MYOM1 ASB16 CHADL NT5DC4 KRI1 CUL7

Column: LSA-2023-01962_TableS7.xlsx-gnomAD-pLOF_ZDNABERT_sQTL-gene_name
Genes (18): DRC8 POLR3H C1R CHERP RAPGEFL1 ZFYVE19 HELZ2 P3H4 PNPLA2 VPS28 CHCHD5 KRI1 METTL4 RARA GNMT RPTOR CASKIN1 MSL1

Column: LSA-2023-01962_TableS7.xlsx-gnomAD-pLOF_ZDNABERT_edQTL-gene_ids
Genes (24): KRTAP3-3 CPAMD8 CABP1 ANKRD24 PNPLA2 NT5DC4 CBY2 SLC39A4 LMTK1 TAL1 TBCD RRM2 ASB16 GCAT GEMIN4 DRC8 IFRD2 HELZ2 CHADL GIGYF1 KRI1 TPI1 CCDC188 PCDHB6

Column: LSA-2023-01962_TableS7.xlsx-gnomAD-pLOF_ZDNABERT_edQTL-gene_symbols
Genes (23): GEMIN4 TBCD TAL1 GIGYF1 HELZ2 PNPLA2 PCDHB6 ANKRD24 ASB16 NT5DC4 RRM2 CHADL CABP1 TPI1 KRI1 GCAT CBY2 DRC8 CPAMD8 KRTAP3-3 LMTK1 IFRD2 SLC39A4

Column: LSA-2023-01962_TableS7.xlsx-gnomADHOM_ZDNABERT-gene_id; LSA-2023-01962_TableS7.xlsx-gnomADHOM_ZDNABERT-gene_symbol
Genes (45): SPDYE1 CBY2 HLA-B CCDC13 ADGRD2 PCDHA10 MST1 JMJD8 CIMIP2C SLC35E2B VSIG10L HS3ST6 LRRC26 PKP4 LRIG1 CLEC11A GSE1 SDCBP2 PRDM12 HBA2 HLA-DRB1 NTN3 DRD4 DRC7 GRIN3B KLHL35 HLA-DQB1 AFAP1L2 SULT1A1 HLA-DRB5 OTOP1 SLC7A10 UCP2 EPHA10 PRELID3A DNAI1 METTL27 SLC34A3 PHRF1 SPTBN5 GZMM OPLAH CD1D AQP12A RSRP1

Column: LSA-2023-01962_TableS7.xlsx-gnomADHOM_ZDNABERT-500-gene_id
Genes (762): MEOX2 EVPLL PCDHGA3 SPATA33 LCN12 MICA CCDC17 ADAM8 TPSB2 CTRB2 TRIOBP B9D1 SPAG5 TEX22 MAST2 REXO4 TREH PLAU EXO5 NOXO1 GOLGA8B ACOT4 DECR2 ITPRIP B4GALNT3 OPLAH APOBEC3G GPX3 MMP23B SOAT2 SYCE1L CALHM2 IGFALS CIMAP2 UBR4 SERHL2 TMED3 NICOL1 KLHL17 PRR36 SPTBN5 KIF19 IL19 PLD4 ABHD14B ZNF585A CD22 ISCU CORO6 FAAP100 PDCD6 C8G GOLGA6L2 PLET1 GALNT8 COMTD1 GRIN3B UROC1 PTPRH NLRP12 TMEM143 PXMP2 KCNH6 VSIG10L CAPN15 RIOX2 PFKP FGFBP3 HECTD3 HOXB7 CYP2A6 PHKB NOMO3 DUOXA2 ATP12A HLA-B LOXL2 RTP2 SEMA3G SLC33A2 GMPR ZNF598 OTOA CHIA CLCN1 SLC26A1 PTGDR2 SCARF2 GSR CRIP1 EPX CCZ1B METTL27 PEMT DMKN RSPH6A PMP22 IL17RC TECTA PARP10 DHRS1 CDC34 PCDHGB6 PRDM12 DPCD SCIN SLC7A10 NOL3 PADI2 ACOT1 URAD PLK5 ZNF648 DOCK6 SFTPD TLCD2 TOR3A PIEZO1 PHETA2 ALPG DNA2 FADS6 FKBP11 PIWIL4 KRT27 MESP2 HLA-A TTC34 UMODL1 VWA2 RGP1 HSPG2 NUTM2B PAQR6 AGAP1 NEU2 CORO7 PODNL1 LCN9 ZNF786 LCN10 TPRG1L DENND3 PLCH2 ACOT13 LRRC26 APOBEC3B PPL NTSR2 SAXO4 CRYGD FOXN4 CLDN7 WDR27 SUSD2 GATD3 MST1 ADAMTSL4 C4A NADK RYK EFCAB6 SLC49A3 SORBS1 OTOP1 ABCA6 PKP4 SRPK3 HGFAC PODN ANKRD30A HLA-C SSBP4 CALHM6 OTOP3 TVP23A SAXO1 RSBN1 TSNAXIP1 SLC26A11 MSLN ARRDC2 PKD2L1 ASB16 MTMR14 COXFA4L3 GNAS SYTL3 MCM3 ARHGAP8 LSMEM2 DNAH9 OBSCN ELMO3 EPS8L2 CSH2 PPP6C WDR90 TSPAN32 LRRC46 FHAD1 RNASEL SKOR1 DRD4 TAS1R3 MYH8 ACAD10 CSKMT KLK15 MYF6 KIF25 SIGLEC14 NQO2 CYTL1 NUDT19 CFAP299 MEGF6 ASPSCR1 PTGDS SEC14L5 NDUFB11 GPX7 PYCR3 ADSS1 MRPS7 TSC2 PLEKHN1 RALGDS NCF4 R3HDM4 EP400 TCEA3 DNAI1 CCDC138 GAL3ST2 NKX1-2 LMNTD2 LPAR1 CLEC18A NOC4L RGL3 ANKRD27 LAMP1 MZT2A HBA2 MADCAM1 SLC25A41 SNRNP70 BID ZNF83 B3GNT6 INTS1 PARP4 PNPLA7 CFAP100 FAM151A PLEKHG2 ACTR6 SIGLEC1 RHOD MAMDC4 DCHS2 TIMM23B DPEP1 DMWD IDI2 LTC4S EME2 SULT1A2 SAMD14 DHDH DOK3 MUTYH NUTM2D PRKRA ERICH6 TBC1D8 RNASE4 HAS1 MOK TSPAN10 RIPK4 DCXR EPS8L1 SHISAL2B MYH13 P2RX2 SLC6A20 SLC16A8 AOAH IQCN OSBPL1A NUDT13 LOC400499 SLC37A2 ARSD KRT77 CTSA HYI MROH6 TRPM2 AR ENDOV CCDC183 CETP NEURL2 DNAH11 C11orf21 PCDHGA12 TPO CBY2 ADGRB2 HLA-DRB5 KLHL35 RNF224 CABYR ABCB8 UQCC6 NLRC3 P3H3 NUP43 NXNL2 GCAT AFAP1L2 CSF2RA C11orf71 CCDC61 MC1R ABCC11 MYOM2 SYT8 SLC6A18 IGSF8 COL7A1 MRNIP KLHDC1 KCNN4 NAPSA SLC27A6 HHIPL1 PCDHGA8 MATN4 PRELID3A C10orf53 WRNIP1 FBRSL1 MIB2 PADI1 LILRA4 PPP1R36 SH3TC1 ATP2C2 GRAMD1A GJB4 FCHSD1 PRRG2 EIF3CL CDH16 KIR2DL4 OBSL1 SLC67A2 HPR HELZ2 WASHC2A MLPH EIF1 DCDC2B NHERF1 MIEF2 NOD2 ABHD15 PGPEP1L POMC L3HYPDH SACK1A TNN NEUROD1 CCDC40 PCDHGA9 CHPF2 SPEG TUBGCP6 IL3RA CD247 PLXNB2 RFX8 DNAI2 LARGE2 KRT31 PPP1R27 ZNF77 PDIA2 CNTLN CYB5R5 PCSK6 OPRM1 SPHK1 PEX11G RP1L1 GFAP MTCH1 ENPP7 RBM27 ANO7 BTNL9 COL20A1 CDK11A HDAC4 CC2D2A SIGLEC10 TMPRSS6 NDUFA13 IRX6 OBP2B TSPAN17 ZBTB8B TCP11 KRT33B CIMIP2C ZNF675 CAPN2 VILL XCR1 INO80E KLK10 PCDH15 COL6A2 SCGB3A1 DOCK1 CRIP2 ZDHHC11B SEMA4C ZCCHC24 TSLIG2 UBXN11 CLMB NT5C1B-RDH14 TTLL10 FTCD SRRD PILRA EIF3C EPHA1 FCRLB HYOU1 TRPV4 FBLN7 KLHDC9 DNAAF8 P2RX6 CCDC86 KLHL38 BRICD5 DRC7 ADPRHL1 PPM1J ENKD1 CYP2D6 MXD3 HUWE1 BPIFB3 MYOZ3 CLEC11A KIRREL2 APOLD1 ASB8 H2BW2 RNF32 FGF22 TEX26 CORO7-PAM16 GOLGA8A HAP1 CGNL1 PI4KA DGCR8 IQSEC3 HGH1 HBM MMEL1 CTSW FBXO24 OPN4 MYO7B PANK1 KRT76 FNDC7 GADL1 HS3ST6 DNHD1 ZNF274 RAPGEF3 HLA-DOA GZMM CFAP46 UCP2 ATXN1 HPS4 PARP3 UBA7 DLEC1 A3GALT2 P2RX5 TEKTIP1 COX6B2 KLHL25 SAP18 PADI4 MICALL2 ADGRA1 TK2 HLA-DRB1 AQP12A DUS1L OLFML2B PSORS1C2 PCDHGA6 STKLD1 KRTCAP3 FSCN2 AGAP6 PCDHA10 CSNK1G2 GAS2L1 RANBP1 PCDHGB2 ADRB3 PPFIA4 PAK4 PTGDR SRRM3 SLC7A4 LTF MESP1 GRM6 OLFML2A RASSF1 KALRN EPN3 SLC34A3 PDE6B EGFL8 AKR1C1 CRELD2 ACTN1 ZC3H3 AGAP3 IDUA PCDHGA10 ZNF251 NAA38 DBF4B KIR2DL3 DRAP1 CUL9 SLC35E2B ARMC5 C6orf118 CD55 HLA-G BICDL2 MYL11 EXOC3L1 AMDHD2 NPRL3 TOGARAM2 GCGR CNTN2 TG CCDC13 FUT2 ITGB2 ZFPM1 CPXM2 HGS DGKZ SLC22A12 PTPRN2 COL23A1 KANK4 C1orf159 BIN1 POLDIP2 OPRD1 TMC6 PLCD3 ZACN RMND5B MFGE8 IDO2 LRRC14B POLR1B GAS7 VMA12 CLDN15 MSH3 RANGRF RGS11 FAAP20 EPHA10 TRPM4 CRHR2 MMP9 SPHK2 CGB7 FAM181A GLB1L2 TCF3 JMJD8 S100A3 CPEB2 CTU2 GSE1 TTC32 GPR39 ZNF697 CSHL1 PCDHA12 AFF3 LTBP4 PRR5-ARHGAP8 PI16 EVPL CSGALNACT1 MUC6 KLK12 PKD1L2 NT5C1B PTCHD3 RSRP1 PDE6G GSTM1 DDX41 MYBPH HLA-DPB1 UPK2 ENTPD2 CES1 MAPK8IP2 PFN1 PPIL2 GDF15 COL16A1 ENO4 ATP8B3 CNKSR1 GBGT1 DTNB AQP12B C1QTNF8 THBS4 PPP1R9B PLPPR3 CALHM1 TNXB SYNM THOP1 MLC1 PSG1 NMRK2 KRT33A ZNF875 GSTT2 CST2 MED16 FRMD1 TREX2 HMCN2 SKOR2 ADGRD2 VCPKMT DFFB PIF1 FANK1 C4orf50 FAM53A DDX11 RETSAT FAM149A IRAK2 TGIF1 PELP1 KRI1 HLA-DQB1 UPB1 OTOF CEP63 COPZ2 PASK ABCC12 SLAIN1 SARM1 U2AF1L4 CFAP73 SPATC1 TYSND1 UNC5B CACNA1B MGAM CELSR1 FBXW5 OCEL1 CCDC12 MROH2A SIX5 LILRB3 COIL CSNK2B SDCBP2 NTN3 TTC38 TSPO2 MPO CELSR3 CLEC4F ARSJ CBLC ANKK1 ATXN2 C2CD4B FOXK2 NBEAL2 CATSPERG SULT1A1 LRIG1 PRPH FPGS MIGA2 PLIN3 RSAD1 ALOX15 FCER2 SPDYE1 COQ2 MAPK12 PLEKHG5 CCNL2 AOC2 STAP2 MYBBP1A DPEP2 EMC9 SLC2A4RG MYL7 ADGRA2 PHRF1 CCDC154 ASB10 ABCA7 SFXN3 APOBEC3A MFNG ERN2 OSCAR MPRIP KCNK15 TMEM177 CD1D INSC ALDH3B1 CLTCL1 PDAP1

Column: LSA-2023-01962_TableS7.xlsx-gnomADHOM_ZDNABERT-500-gene_symbol
Genes (773): CORO6 PARP3 KRT31 GATD3 PCDHA12 TCP11 DRD4 TTC34 RNF32 ABCC12 ASB16 TGIF1 OTOP1 TVP23A CALHM1 ACTN1 CTSA LOXL2 SPAG5 SPHK1 HOXB7 ZC3H3 DENND3 EPS8L2 NUP43 CRIP2 COL23A1 TYSND1 TUBGCP6 ADRB3 GCAT TMED3 CCDC17 NHERF1 NUTM2B LTC4S MST1 TRPM4 C4A IDO2 KLHL25 ZNF786 GRM6 APOLD1 NOL3 HS3ST6 DNAAF8 GNAS CYP2A6 OBSCN PI4KA TREX2 FCGBP COXFA4L3 PFKP NOX5 NAPSA IL17RC R3HDM4 PARP10 TNXB MSLN DOK3 HGFAC CFAP100 KRT76 MLPH PIEZO1 B3GNT6 ATP2C2 SPDYE1 TEX26 CELSR1 PGBDF CYTL1 HBM NICOL1 HYI VILL PLD4 CDK11A FOXN4 LMNTD2 NPRL3 MMEL1 KCNN4 HAP1 SLC7A4 DPEP2 OLFML2A TMEM177 KIF19 APOBEC3G CATSPERG ZNF697 SYNM LCN12 CBY2 MYH8 TSPAN17 LTF HLA-A BID HELZ2 LCN9 ALOX15 P2RX5 GRAMD1A TTC38 EIF1 SLC22A12 SORBS1 RSAD1 PLCH2 PPL EPX FAM151A ADGRA1 KIRREL2 CFAP73 HGS AFF3 CLDN7 PLXNB2 MADCAM1 OBSL1 CCNL2 CACNA1B CC2D2A ABCA7 PLK5 CRIP1 FAM149A PLCD3 RANBP1 C8G S100A3 COL20A1 MYOM2 TECTA ACOT4 ZCCHC24 CES1 CABYR ALDH3B1 SPATC1 NCF4 MXD3 HSPG2 MROH2A CLDN15 PLAU WDR90 OPN4 DOCK1 TMEM143 PTGDR2 EVPLL EVPL FANK1 DNAI2 ARSD KCNH6 ZNF251 TSLIG2 EIF3C SIGLEC1 SLC25A41 P2RX2 HLA-G MYL11 NOD2 PTPRH PXMP2 TCF3 LPAR1 HLA-B GSTM1 FBLN7 ABHD14B NDUFB11 SLC16A8 RIOX2 SLAIN1 IGSF8 SARM1 MIGA2 CTSW FOXK2 CHIA TOR3A CCDC61 DGKZ MPRIP ACOT13 INO80E SCARF2 DNAI1 TPSB2 CUL9 HLA-DRB5 PDE6B COX6B2 ZFPM1 SLC7A10 OPLAH DHDH ASPSCR1 METTL27 BTNL9 SLC6A20 CYP2D6 GALNT8 ARSJ CFAP46 PODNL1 COQ2 WRNIP1 APOBEC3B RETSAT PMP22 STAP2 RYK HLA-DQB1 FHAD1 TTC32 NEUROD1 PIF1 LRRC26 VCPKMT P2RX6 NUTM2D SAP18 CD55 TLCD2 MRNIP UPK2 FBRSL1 PEX11G PLEKHN1 HPR ITPRIP ZNF77 SLC49A3 OTOA DTNB KRT33A IDUA ADPRHL1 DOCK6 LILRA4 UPB1 KLHDC9 LARGE2 FNDC7 FBXO24 ANKK1 PPP6C RMND5B ADSS1 CSHL1 PAK4 PDAP1 FPGS C1QTNF8 CCDC86 TSNAXIP1 RNASEL GZMM MTCH1 CRHR2 C1orf159 CRELD2 ZNF875 AFAP1L2 NLRP12 TRPV4 FBXW5 OCEL1 IL19 CCDC154 CSGALNACT1 MICA SLC27A6 ABCB8 B9D1 AOC2 PDIA2 PELP1 KALRN NAA38 RP1L1 DFFB SDCBP2 PTGDR OSBPL1A NTN3 PRPH UROC1 CSKMT ARHGAP8 GAS7 ZACN DUS1L KRT27 ADAM8 SPEG SAXO4 SPATA33 C11orf21 GFAP AOAH COIL CGNL1 DECR2 GADL1 DBF4B ADGRA2 A3GALT2 SLC35E2B TMPRSS6 PCDHGA12 ADGRD2 KLHDC1 MPO FTCD C4orf50 MED16 C10orf53 FAAP100 ORAI1 ASB8 CALHM6 PAQR6 NUDT13 HPS4 ZDHHC11B ELMO3 UBA7 ACAD10 SKOR1 DUOXA2 SYT8 HHIPL1 TPRG1L FKBP11 POLDIP2 ARMC5 AQP12B RNASE4 MMP9 PPFIA4 KRT33B DRAP1 PCDHGB2 GPX7 KLK15 PPM1J SIGLEC10 PANK1 CALHM2 POLR1B DCXR FAAP20 NEU2 FGF22 EPHA10 TSPAN10 PCDHGB6 NUDT19 CORO7-PAM16 NBEAL2 MYO7B SPHK2 SPTBN5 PGPEP1L PKD1L2 CORO7 POMC DNHD1 MROH6 MCM3 PRAG1 SLC67A2 P3H3 FCHSD1 ANKRD30A RSBN1 NEURL2 TEKTIP1 PLIN3 PCDH15 INSC JMJD8 GSTT1 NATD1 COMTD1 ENPP7 PODN C11orf71 HLA-C PCDHGA6 ABCA6 ENDOV KIF25 MYH13 CLMB NDUFA13 CNTLN HLA-DPB1 TTLL10 SEMA3G TCEA3 H2BW2 MAPK8IP2 EPHA1 MMP23B PCSK6 SYTL3 NTSR2 SULT1A1 URAD ATP12A HECTD3 CSNK1G2 DCDC2B MLC1 EPN3 ENTPD2 SLC6A18 AQP12A CIMIP2C REXO4 PCDHGA3 CSH2 KLK12 PFN1 GDF15 PIWIL4 ADAMTSL4 STKLD1 OTOF PDCD6 PLET1 CCDC12 GPX3 PPP1R27 SLC33A2 IRAK2 MRPS7 GBGT1 CBLC PRKRA SEC14L5 PKP4 OSCAR ZNF274 PPP1R36 ABHD15 GSTT2 MSH3 CTU2 UBR4 SLC37A2 EME2 HUWE1 LRRC14B RGP1 KIR2DL4 IGFALS PNPLA7 MYBBP1A GAS2L1 GRIN3B NADK TNN MIEF2 CCDC183 CLCN1 PADI2 EGFL8 SIGLEC5 MAST2 TAS1R3 SIGLEC14 OPRM1 RSRP1 LILRA3 PTGDS AGAP3 LAMP1 SYCE1L IQCN SERHL2 ATXN2 DNAH9 SIX5 C6orf118 IDI2 GSR KANK4 ABCC11 ZNF585A ZNF648 GOLGA6L2 PCDHGA8 U2AF1L4 RGL3 PRDM12 RASSF1 IRX6 ITGB2 ENKD1 SRRM3 AKR1C1 OC90 SRRD SNRNP70 BIN1 WASHC2A SH3TC1 CNTN2 EXO5 PADI1 EPS8L1 SEMA4C KRT77 BPIFB3 KIR2DL3 PDE6G PPIL2 RGS11 VWA2 UBXN11 CELSR3 NT5C1B-RDH14 THOP1 FCRLB CCDC138 GJB4 ADGRB2 CAPN15 CNKSR1 DPEP1 PLPPR3 MIB2 LRIG1 CHPF2 ARRDC2 RSPH6A PARP4 CD1D CIMAP2 PLEKHG2 KRTCAP3 AGAP6 TG MC1R EP400 OBP2B IL3RA NQO2 CSF2RA ZBTB8B KLK10 ANO7 SACK1A DNAH11 MEOX2 WDR27 DGCR8 RALGDS MFGE8 CPEB2 KCNK15 THBS4 SRPK3 CLTCL1 UQCC6 AR DDX41 PYCR3 ACOT1 EFCAB6 ERN2 GSE1 MTMR14 ISCU NOMO3 C2CD4B ACTR6 SHISAL2B GLB1L2 PPP1R9B ERICH6 NXNL2 OLFML2B TIMM23B CPXM2 MYOZ3 CDC34 TRIOBP TPO DMWD TSPO2 LCN10 HBA2 DMKN SCGB3A1 B4GALNT3 HGH1 PSORS1C2 SFXN3 DLEC1 HMCN2 RANGRF AREG RIPK4 RHOD INTS1 PI16 PHETA2 FAM181A CRYGD CST2 SSBP4 VMA12 HYOU1 UMODL1 OPRD1 PILRA PTPRN2 APOBEC3A NKX1-2 SLC26A11 SLC2A4RG MUC6 ENO4 MYF6 SUSD2 NOC4L TSPAN32 UCP2 GOLGA8A MGAM LRRC46 COL7A1 CLEC4F GAL3ST2 GPR39 PHRF1 HLA-DRB1 FUT2 SCIN CEP63 CCZ1B SULT1A2 CCDC13 MYBPH MUTYH IQSEC3 TSC2 LTBP4 DDX11 GOLGA8B FRMD1 RTP2 ZNF83 NT5C1B L3HYPDH TREH HLA-DOA ANKRD27 TOGARAM2 FSCN2 MICALL2 CD22 ASB10 PCDHGA10 CLEC18A TBC1D8 PCDHGA9 MOK NLRC3 ATXN1 CTRB2 PRELID3A LSMEM2 PSG1 MATN4 KLHL38 TEX22 RAPGEF3 MAMDC4 NOXO1 SLC34A3 BICDL2 EIF3CL VSIG10L CD247 KLHL35 GCGR DNA2 EXOC3L1 NMRK2 PADI4 PTCHD3 HDAC4 FGFBP3 COPZ2 MZT2A PLEKHG5 CLEC11A BRICD5 AGAP1 CDH16 RNF224 HAS1 ZNF675 CYB5R5 PHKB COL6A2 CGB7 CCDC40 MESP2 PEMT CSNK2B SAMD14 SOAT2 AMDHD2 SLC26A1 MFNG DPCD ATP8B3 PKD2L1 COL16A1 MEGF6 FCER2 PASK CAPN2 KRI1 TK2 CFAP299 MAPK12 OTOP3 TMC6 XCR1 SFTPD RFX8 GMPR KLHL17 TUBB3 ALPG PRRG2 SAXO1 MYL7 LILRB3 DHRS1 CETP DCHS2 FADS6 EMC9 UNC5B MESP1 FAM53A SKOR2 ZNF598 PCDHA10 EPPK1 TRPM2 PRR5-ARHGAP8 DRC7 RBM27

Column: LSA-2023-01962_TableS7.xlsx-gnomADHOM_ZDNABERT-1000-gene_id
Genes (979): FAM53A UMODL1 JMJD8 ERN2 CLEC11A KRT33B HECTD3 ULBP1 PELP1 KRT76 LRIG1 HK3 DDO MSLN TNN CORO7-PAM16 PRDM12 ZFPM1 GZMM FPGS UQCC6 PPP1R36 TREX2 CSKMT SULT1A1 EFCAB6 KANK4 TTC12 KIF19 CIB4 PTGDR2 PPP1R27 PLCD3 AFAP1L2 CLCN1 ATAD3B NADK SIGLEC7 NAA38 PHRF1 IDO2 DRAP1 SLC26A1 C1orf159 CENPO EVPLL COL6A1 GMPR B3GNT6 ITGB2 CD22 PARP4 PLEKHG2 PLEKHG6 ADCK2 EPHA1 PLCB2 WDR87 PCDHGB7 MARF1 NINL TREH FOXK2 SRRM3 ZNF335 EMC10 CAPN15 URAD RNF32 MMP23B ZNF697 DDX41 ADAM8 SPATA33 AKR1C1 DUS1L OTOA WASHC2A SERHL2 PPAN BCAM ZNF675 FBXW9 KRT33A PDIA2 KLHDC9 CHIT1 IGSF22 CNGA4 NAGK PHETA2 ITPRIP PLAU TMCC2 SYTL3 COPZ2 PRPH IDI2 QPCTL TMEM177 C1orf56 GAS2L1 RIOX2 GPX7 RAI1 PAICS MZT2A PODNL1 NUMBL COL6A2 L3HYPDH ADPRH C10orf53 APOBEC3G NALCN UBXN11 DHDH CYBA ABCB8 CBY2 MOGAT1 TTC34 MASP2 LILRA4 KRT6C MRPL40 SCGB3A1 RMND5B TSPAN10 PLEKHG4B ZCCHC24 ENDOV KLHL38 NUTM2D GSTM1 MICA HSD17B8 BICDL2 PCDHGA9 SLC17A9 ZACN PCSK9 CSF2RB MLPH POLR2F GNAS FAM149A HAP1 GAS7 MESP2 ADGRA2 MUC6 MYBBP1A CSGALNACT1 CCDC12 CAPN11 ATP8B3 ADAMTSL4 GADL1 C11orf21 PFKP COMTD1 TOR3A PADI1 VSIG10L VILL EPX TEX26 MYOZ3 RYK UNC93A SIGLEC10 LAT2 NBEAL2 THOP1 PCDHGA12 EFCAB5 OPRM1 RBM27 NOXO1 CCZ1 SELENOH LEFTY1 CCDC183 COIL GFAP SEC14L5 ACOT13 CRYGD MEOX2 CD163L1 ZNF786 DNHD1 HLA-G ECRG4 RTN4R RALGDS TRIOBP SAXO1 PCSK6 TEKTIP1 IQSEC3 RP1L1 GCAT BTNL9 IFI35 CCZ1B COL16A1 EGFL8 KCNK15 INTS1 PCDHGA3 XIRP1 PODN DOCK6 PGPEP1L RSRP1 DNAI2 IL19 HLA-DQA2 FCN2 CLTCL1 TGIF1 ACAD10 RANBP1 PXMP2 PDCD6 SYDE1 XCR1 RANGRF UCP2 FAM181A CST2 HHIPL1 ZNF648 AGAP3 ABCA7 GDF15 PTCH2 RPS6KL1 HLA-DQA1 ASTL KRT77 ANKK1 IL3RA SLC27A6 CYP2A6 CSNK2B FTCD BGLAP NPRL3 PXN TVP23A VMA12 DOCK1 ACTR6 OBP2B C8G SPHK2 AQP12A CPXM2 TYSND1 MGAM SSBP4 KIF25 ANKRD27 POMC CCDC154 SPDYE1 CTRB2 HTR3C ADGRB2 HUWE1 LGALS9 TMEM52 CNTLN NDUFB11 HPR VCPKMT DOK3 KCNH6 SLC34A3 AGAP1 MXD3 LGALS9C PEX11G ISCU SPAG5 CCDC86 ABCA6 EPHA10 HTT CORO7 BAIAP2L2 NDUFA13 AGAP6 ALPG SIGLEC14 AFF3 PCDHA12 HSPG2 LMF2 P2RX6 H2BW2 MEGF6 ABHD14B POLDIP2 CTU2 CSNK1G2 LRRC46 LRRC26 MTCH1 DDX11 COXFA4L3 FBLN7 EXOC3L1 GOLGA6L2 KLK10 MESP1 EEF2KMT PLIN3 DPEP2 ACOT1 SDCBP2 MMP25 SPNS3 RETSAT OPLAH CIMIP2C TSLIG2 LCN6 EVPL HLA-A NUTM2E CD247 OTOP1 PLA2G4D FBXO27 C11orf71 CLDN15 C1QTNF8 CCDC138 PARP3 ABCC12 ADRM1 ALDH3A1 GH2 EIF3C TMPRSS6 FHAD1 RNASE4 MAPK12 KLK12 MIIP PPFIA4 KLHDC1 COQ2 SLC22A12 WDR27 MRPS7 WDR90 GBGT1 PLPPR3 NLRC3 HLA-DRB1 SHISAL2B DUOXA2 NT5C1B-RDH14 ZMYND15 UCN2 PCDHGA7 MIB2 CES1 RNASEL BIN3 DPEP1 ZBTB40 APOBEC3H PIWIL4 LMF1 PAFAH2 TSPAN17 SUN2 ABTB1 TEP1 LTBP2 CYTL1 FANK1 ZNF831 KRI1 OPN4 MED16 OTOF SLC4A10 CCDC125 TRPV4 SIX5 LTF CLEC18C TTLL10 ENKD1 MROH6 CHPF2 DHRS1 OSCAR CYB5R5 PRR5-ARHGAP8 FN3KRP SATL1 DEFA4 UPK2 DNAAF8 TSPAN32 SPATA2 CDK11A NT5C1B ZNF83 FBXW5 CRELD2 TIMM23B MAST2 PLD4 SACK1A SKOR1 ACOT4 TMEM102 VWA2 EXO5 CPT1B MAPK8IP2 MUC1 GRIN3B COL9A2 PPM1J TPRG1L TOGARAM2 MOK KLHL25 LCN10 CCDC61 ATXN2 CEACAM7 PCDHGB6 TNNT3 CARD9 SLC6A20 OBSCN CNTNAP3 CAPN2 ZNF251 FCRLB ARSJ DGCR8 REELD1 HDAC4 LOC400499 RNF224 ANKRD30A PLXNB2 SEMA4C PTCHD3 NPFFR2 B9D1 TBC1D8 ZC3H3 ASB8 NCF4 KIRREL2 CCDC17 LMAN1L IQCN PLCH2 B4GALNT3 CFAP73 HBM TUBGCP6 SLC16A8 A3GALT2 PCDHGA4 PADI4 PRKRA APOBEC3A CETP NAPSA CABYR AR PCDHGA8 FOXN4 KLK15 PFN1 ZNF585A LTC4S BOLL TECTA GOLGA8B FAM151A NOXA1 PIEZO1 TNXB CRIP1 CLDN7 SNRNP70 ZBTB8B NEUROD1 SGK2 SPTBN5 COX6B2 CD55 MYO7B SLC7A10 PTPRN2 OLFML2B KRTCAP3 SKOR2 PMP22 GRAMD1A NOMO3 DCHS2 MAMDC4 CUL9 NKX1-2 PLK5 BRICD5 C4orf50 SIGLEC1 IGSF8 SLC6A18 LMNTD2 UNC45A SLC15A5 UROC1 GLB1L2 SARM1 PKMYT1 GOLGA8A OLFML2A RSAD1 MAD2L2 MPRIP DBF4B CFAP100 CSF2RA HELZ2 DLEC1 PSORS1C2 LSMEM2 SCARF2 CLMB SCIN HAS1 PIF1 GPX3 CD1D BID ACTN1 SLC7A4 MCM3 PI16 KLHL17 IL17RC DPYS PADI2 P2RX5 MMEL1 SYT8 SPHK1 PNPLA7 SPEG HLA-C ANO7 NMRK2 PKD2L1 IGSF5 KALRN HLA-DOA FKBP11 CAVIN3 LAMP1 MYF6 NOC4L LILRB3 ARHGAP8 POLR1B ENTPD2 RIBC2 KCNAB3 ATP2C2 SLC25A41 DMKN MST1 GSDMA MROH2A FADS6 ADSS1 NTSR2 ZNF77 LCN9 TSPO2 HLA-DQB1 PRRG2 TCF3 LARGE2 HLA-B UNC5B TMC6 CATSPERG SLC33A2 RIPK4 SLC49A3 IRX6 DENND3 STKLD1 MICAL2 FGF22 ADRB3 FCHSD1 MC1R THBS4 TEX22 SLC37A2 REXO4 SLC2A4RG CLDND2 SFXN3 ADGRA1 TTC32 RASSF1 PDE6B PEMT PTPRH MUTYH NAV2 KRT36 PCDHGA10 MFGE8 CROCC2 TMEM43 DCXR ARMC5 MYL7 MYBPH CYFIP2 EIF3CL FSCN2 PASK CFAP46 SRRD ACSF3 NTN3 CELSR1 ARRDC2 TK2 AEBP1 PGLYRP4 PYCR3 PCDHA10 SH3TC1 RGS11 LCN12 DNAH11 SAMD11 FBRSL1 DENND6B MYH8 TMED3 SFTPD ADGRG7 AOAH APOLD1 UGT1A1 ATXN1 GCGR TCP11 HGFAC GAL3ST2 UPB1 ITGA3 SNX32 WRNIP1 SORBS1 DDX51 SDC3 SETD9 PLET1 CGB7 SAP18 SLC35E2B PARP10 CRNKL1 SLC67A2 SLC26A11 TRPM4 P2RX2 CNKSR1 HRC TP53TG5 S100A3 IDUA CEP63 GARIN5A TG GSE1 TRIM45 ENPP7 IGFALS SULT1A2 RNF151 PPIL2 EXOSC4 CTSW ESYT1 R3HDM4 KRT31 C1orf216 GJB4 P2RX3 AGXT2 IRAK2 MIEF2 POTEI FIBCD1 NUP43 EP400 DNA2 ARSD GPHA2 GRK1 NEURL2 GALNT8 ZNF875 EPN3 PDAP1 DNAH9 PCDHGA6 OCEL1 SAXO4 AQP12B PTGDR PRELID3A HYI SELENOO SOAT2 CEACAM4 COQ5 TPRA1 KCNN4 KATNIP CORO6 NUDT19 C4A CIMAP2 FGFBP3 MSH3 MAZ ZDHHC11B LGALS9B CALHM1 METTL27 DECR2 COL7A1 PAK4 ARHGEF5 SRPK3 TTC38 DGKZ OTOP3 LRRC71 SYCE1L MPO INSC PAQR6 CCNL2 SYNM PKP4 SCARF1 GPR87 ZNF598 FCN3 PDE3B BIN1 RGL3 SUSD2 KIR2DL3 PSG1 CSHL1 DPCD NUDT13 DTNB HPS4 MYBPC2 LRRC14B PI4KA FYCO1 MLC1 LRIG3 RBPJL EIF1 MFNG PLEKHN1 KLK14 U2AF1L4 LOXL4 MATN4 IQCE CALHM2 PTGDS EPS8L1 CFAP61 ENO4 ADPRHL1 NXNL2 PHKB RHOD RSPH6A NOD2 CSH2 AP1G2 ALDH2 NLRP12 HLA-DPB1 TAS1R3 HYOU1 ERICH6 EME2 AMDHD2 CPEB2 TLCD2 RBMX SAMD14 MMP9 TSC2 OSBPL1A HMCN2 ARHGEF37 MIGA2 EPS8L2 CDC34 ELMO3 HLA-DRB5 ABCC11 PPP1R9B PHKG1 DMWD PCDHGB2 PRR36 PCDH15 ADGRD2 NOL3 GSTT2 BPIFB3 OPRD1 IGFBPL1 NQO2 COL20A1 PPY ASB10 CACNA1B CTSA LPAR1 PLEKHG5 C2CD4B CALHM6 SLAIN1 TCEA3 KRT27 CDH16 CRIP2 ASPSCR1 UNKL ULK4 KLK3 P3H3 FAAP20 HGS CBLC C6orf118 FNDC7 MYO9A CC2D2A MTMR14 SEMA3G ALOX15 UBA7 CCDC13 CAPN9 FCER2 DCDC2B AOC2 DRC7 CFAP299 MYOM2 TSNAXIP1 HS3ST6 CAPG INCENP HBA2 FBXO24 DUSP16 CELSR3 PKD1L2 CYP2D6 CCDC40 GATD3 RSPH10B THEM5 FUT2 TPO CXCR3 RAPGEF3 TPSB2 HGH1 OBSL1 UNC93B1 MRNIP PANK1 PDE6G TMEM143 NEIL1 ZNF274 NHERF1 RTP2 GDNF NICOL1 GCDH FRMD1 GSR ACOX3 MICALL2 MYH13 ATP12A KLHL35 ACOT8 GPR39 DNAI1 DRD4 INO80E SPATC1 RSBN1 MADCAM1 KRT81 POTEF GRM6 EMC9 ASB16 RGP1 COL23A1 TRPM2 CHIA PILRA NUTM2B CLEC18A PPP6C CLEC4F CLMN LTBP4 PPAN-P2RY11 CRHR2 RFX8 APOBEC3B STAP2 ITIH1 CGNL1 HOXB7 CNTN2 CERS4 FAAP100 DOK7 PPL KIR2DL4 MYL11 CD1B DFFB LOXL2 ALDH3B1 ABHD15 CTBP2 UBR4 NEU2 DNTT
